Paper: PMC12863467
Source: Rummagene, which extracts columns of genes from supplementary tables. Genes are given as human symbols even where the study used another organism, and not in the table's order.

Column: v1.xml-Table_2-Site
Genes (6): C2 C3 C4A C5 C6 C7
